Source: Rummagene, which extracts columns of genes from supplementary tables. Genes are given as human symbols even where the study used another organism, and not in the table's order.

Genes (8): MID1, TRIM10, TRIM11, TRIM15, TRIM16, TRIM36, TRIM67, TRIM9
Column: mmc1.pdf-1-Protein

Genes (18): MID1, MID2, TRIM10, TRIM11, TRIM14, TRIM15, TRIM16, TRIM17, TRIM26, TRIM27, TRIM36, TRIM39, TRIM41, TRIM47, TRIM62, TRIM67, TRIM69, TRIM9
Column: mmc2.xlsx-Sheet1-Table_S1_Sequences_of_expressed_human_TRIM-family_PRYSPRY_domains

Paper: PMC12355088
